Paper: PMC8558037
Gene lists read by software from the paper's tables and supplementary files (Rummagene). Names were converted to human gene symbols, whatever the organism studied; row order is not kept.

Column: pgpm-14-1369.nxml--Gene
Caption: regulation, such as altering protein binding and changing motif. The results are shown in **Table 1**  The 20 Most Important m6A-SNPs Related to T2DWFS1PPIP5K2KCNJ11ANK1NCR3LG1RREB1CDC123LINGO1ADAM30NOTCH2PCGF3HLA-DQA1ANKFY1ZC3H4PRRC2AC6orf10HSPA1LHLA-DQB1
Genes (18): PCGF3, PRRC2A, ANKFY1, PPIP5K2, NOTCH2, WFS1, KCNJ11, ZC3H4, RREB1, HLA-DQA1, HLA-DQB1, TSBP1, ADAM30, CDC123, LINGO1, NCR3LG1, HSPA1L, ANK1
